Paper: PMC9898911 (part 6 of 12)
Gene lists read by software from the paper's tables and supplementary files (Rummagene). Names were converted to human gene symbols, whatever the organism studied; row order is not kept.

Column: 12915_2023_1516_MOESM6_ESM.xlsx-D2-Frozen-Gene_name
Genes (2366): A1BG, AARS1, AARS2, AASDHPPT, ABCA12, ABCB10, ABCB6, ABCB7, ABCC1, ABCC11, ABCD3, ABCE1, ABCF1, ABCF2, ABHD11, ABHD14A, ABHD14B, ABHD16A, ABHD5, ABI1, ABR, ACAA1, ACACA, ACAD11, ACAD8, ACAD9, ACADL, ACADM, ACADS, ACADSB, ACADVL, ACAN, ACAT1, ACAT2, ACBD3, ACE, ACLY, ACO1, ACO2, ACOT6, ACOT7, ACOT9, ACOX1, ACP2, ACP3, ACSF2, ACSL1, ACSL3, ACSL4, ACSL5, ACSS1, ACSS2, ACTBL2, ACTG1, ACTN1, ACTN4, ACTR10, ACTR1A, ACTR1B, ACTR2, ACTR3, ADA, ADAM10, ADAR, ADD1, ADD3, ADGRG1, ADH4, ADI1, ADK, ADPGK, ADPRS, ADRM1, ADSS2, AEBP1, AFDN, AFG3L2, AFP, AGA, AGL, AGO1, AGO2, AGPAT4, AGPS, AGR2, AGRN, AHCY, AHNAK, AHSA1, AIFM1, AIMP1, AIMP2, AK1, AK2, AKR1B1, AKR7L, ALAD, ALB, ALCAM, ALDH16A1, ALDH18A1, ALDH1A1, ALDH1A3, ALDH1L1, ALDH1L2, ALDH3A2, ALDH3B1, ALDH4A1, ALDH6A1, ALDH7A1, ALDH9A1, ALDOA, ALDOC, ALOX15B, ALPL, AMDHD1, AMDHD2, AMPD2, AMPD3, ANGPTL2, ANK1, ANK2, ANKFY1, ANKRD22, ANP32A, ANXA1, ANXA11, ANXA2, ANXA3, ANXA4, ANXA5, ANXA6, ANXA7, ANXA8L1, ANXA9, AOC3, AP1B1, AP1M1, AP1M2, AP1S1, AP2A1, AP2A2, AP2B1, AP2M1, AP3B1, AP3M1, APBB1, APEH, APEX1, API5, APLP2, APMAP, APOA1, APOBR, APOE, APOO, APP, APPL1, APRT, AQR, ARAF, ARCN1, ARF4, ARF6, ARFGAP1, ARFGAP2, ARFGAP3, ARFGEF1, ARFIP1, ARFIP2, ARG1, ARG2, ARHGAP1, ARHGAP18, ARHGDIA, ARHGEF2, ARL1, ARL6IP5, ARL8B, ARMCX3, ARMH3, ARPC1A, ARPC1B, ARPC2, ARPC3, ARPC4, ARRB1, ARSA, ARVCF, ASAH1, ASCC3, ASNS, ASPH, ASPRV1, ATAD3A, ATG4B, ATIC, ATL3, ATP13A1, ATP1A1, ATP1B1, ATP2A2, ATP2B1, ATP2B4, ATP2C1, ATP5F1A, ATP5F1B, ATP5F1C, ATP5F1D, ATP5IF1, ATP5MG, ATP5PB, ATP6AP1, ATP6AP2, ATP6V0A1, ATP6V0D1, ATP6V1A, ATP6V1B2, ATP6V1C1, ATP6V1D, ATP6V1E1, ATP6V1H, ATXN10, ATXN2L, AUH, AUP1, B3GAT3, B3GNT3, B4GALT5, B4GALT7, B4GAT1, BAG3, BAG6, BAIAP2, BAK1, BAX, BCAM, BCAR1, BCAT1, BCAT2, BCKDHB, BCKDK, BCL2L13, BCS1L, BDH1, BGN, BICD2, BID, BIRC6, BLMH, BLVRA, BLVRB, BMP1, BMP2K, BPI, BPNT1, BRK1, BST1, BTD, BUB3, BZW1, BZW2, C1QBP, C1R, C2, C3, C5orf34, C8B, CA2, CA9, CAB39, CAD, CALD1, CALR, CAMK2D, CAMLG, CAND1, CANT1, CANX, CAP1, CAPG, CAPN1, CAPN2, CAPN5, CAPN6, CAPNS1, CAPS, CAPZA1, CAPZA2, CAPZB, CARHSP1, CARMIL1, CARS1, CASK, CASP14, CASP6, CAST, CASTOR1, CAT, CAV1, CAVIN1, CAVIN3, CBFB, CBR3, CBS, CC2D1A, CCAR1, CCAR2, CCDC124, CCDC22, CCDC47, CCDC90B, CCT2, CCT3, CCT4, CCT5, CCT6A, CCT8, CD109, CD151, CD302, CD44, CD79A, CD81, CD82, CD9, CDA, CDC23, CDC37, CDC42, CDC50A, CDC73, CDCP1, CDH1, CDH13, CDH3, CDIPT, CDK1, CDK4, CDK6, CDKN2AIP, CEACAM1, CELF1, CEP192, CEP250, CERT1, CES5A, CFB, CFL1, CGN, CHCHD3, CHID1, CHKB, CHL1, CHORDC1, CHP1, CIAO2B, CILP2, CKAP4, CKAP5, CKB, CKMT1A, CLDN3, CLIC1, CLIC4, CLINT1, CLPB, CLPX, CLSTN1, CLTA, CLTC, CLU, CLUH, CNBP, CNDP2, CNN1, CNN3, CNOT1, CNOT12, CNOT9, CNP, CNPY2, CNPY4, COASY, COBLL1, COG1, COG7, COL12A1, COL14A1, COL15A1, COL1A1, COL3A1, COL4A1, COL5A2, COL6A1, COL6A3, COLGALT1, COMMD2, COMMD4, COMT, COMTD1, COPA, COPB1, COPB2, COPE, COPG1, COPG2, COPS2, COPS3, COPS4, COPS8, COQ6, CORO1A, CORO1B, CORO1C, CORO7, COX4I1, COX5A, COX5B, COXFA4L2, CP, CPA4, CPD, CPNE2, CPNE3, CPOX, CPSF1, CPSF2, CPSF3, CPSF6, CPT1A, CPT2, CRABP2, CRIP2, CRK, CRKL, CROT, CRTAP, CRYAB, CRYBG1, CRYL1, CS, CSDE1, CSE1L, CSNK1A1, CSNK1G1, CSNK2A1, CSNK2A2, CSNK2B, CSPG4, CST6, CSTB, CSTF1, CSTF2, CTBP1, CTBP2, CTH, CTNNA1, CTNNA2, CTNNB1, CTNNBL1, CTNND1, CTPS1, CTPS2, CTSA, CTSB, CTSC, CTSD, CTSH, CTSL, CTSZ, CTTN, CUL1, CUL2, CUL3, CUL4A, CUTA, CWC15, CWC27, CYB5R1, CYB5R3, CYBC1, CYBRD1, CYC1, CYP1B1, CYP27A1, CYP2J2, CYP2R1, CYP4F22, CYP51A1, CYRIB, DAD1, DAG1, DARS1, DAZAP1, DBN1, DBNL, DCAF1, DCAF8, DCPS, DCTN1, DCTN2, DCTN3, DCTN4, DCTPP1, DCXR, DDAH1, DDAH2, DDB1, DDOST, DDT, DDX1, DDX17, DDX19A, DDX21, DDX23, DDX27, DDX39A, DDX39B, DDX3X, DDX46, DDX47, DDX5, DDX50, DDX6, DECR1, DECR2, DEGS2, DERL1, DES, DGAT1, DHCR7, DHODH, DHRS1, DHRS13, DHRS2, DHRS7, DHX15, DHX30, DHX36, DHX58, DHX9, DIAPH1, DIP2B, DIS3, DKC1, DLAT, DLD, DLG1, DLST, DMBT1, DMD, DNAJB1, DNAJB11, DNAJB2, DNAJC10, DNAJC11, DNAJC13, DNAJC6, DNAJC7, DNASE1L1, DNM1L, DNM2, DNMT1, DNPEP, DOCK1, DOCK5, DOCK9, DOHH, DPM1, DPP3, DPP4, DPP7, DPY19L3, DPYD, DPYSL2, DPYSL3, DRG2, DSC1, DSG1, DSG2, DSP, DSTN, DTNA, DYNC1H1, DYNC1I2, DYNLT3, DYRK1B, DYRK3, ECH1, ECHDC1, ECHDC2, ECHS1, ECI1, ECM1, EDC4, EDIL3, EEA1, EEF1B2, EEF1D, EEF1E1, EEF1G, EEF2, EEF2K, EEFSEC, EFCAB8, EFEMP1, EFL1, EFTUD2, EGFR, EHD1, EHD2, EHD4, EHHADH, EHMT2, EIF2B2, EIF2B4, EIF2S1, EIF2S2, EIF2S3, EIF3A, EIF3B, EIF3D, EIF3E, EIF3F, EIF3I, EIF3K, EIF3L, EIF3M, EIF4A1, EIF4A2, EIF4A3, EIF4B, EIF4EBP3, EIF4G1, EIF4G2, EIF4G3, EIF4H, EIF5A, EIF6, ELAC2, ELAVL1, ELL, ELMO2, ELMO3, ELOB, ELOVL1, ELP3, EMC1, EMC2, EMD, EMILIN1, EML2, EML3, EML4, ENAH, ENDOD1, ENDOU, ENO1, ENO2, ENPP1, ENTPD3, EOGT, EPB41L2, EPCAM, EPHA1, EPHA2, EPHB3, EPHX1, EPHX3, EPM2AIP1, EPPK1, EPRS1, EPS8, EPS8L1, EPS8L2, EPX, ERAP1, ERC1, ERGIC1, ERGIC3, ERH, ERLEC1, ERLIN2, ERMP1, ERO1A, ERP29, ERP44, ESD, ESRP1, ESYT1, ESYT2, ETF1, ETFA, ETFB, ETFDH, ETHE1, EVPL, EWSR1, EXOC1, EXOC2, EXOC3, EXOC4, EXOC5, EXOC6B, EXOC7, EXOSC2, EXOSC3, EXOSC6, EZR, F11, F13A1, F2, FA2H, FAAH, FABP3, FABP4, FAF2, FAH, FAM110A, FAM114A1, FAM120A, FAM162A, FAM234A, FAM91A1, FARSA, FARSB, FASN, FASTKD4, FAT1, FAT2, FBLIM1, FBLL1, FBLN1, FBLN5, FBN1, FBP1, FBXL8, FBXO2, FBXO3, FBXO7, FCSK, FDFT1, FDPS, FDX1, FDXR, FECH, FERMT1, FERMT2, FERMT3, FETUB, FGB, FGG, FGL2, FH, FHOD1, FIS1, FKBP10, FKBP15, FKBP1A, FKBP4, FLII, FLNA, FLNB, FLNC, FLOT1, FMR1, FN1, FN3KRP, FOCAD, FOLH1, FOLR1, FRMD8, FRRS1, FSCN1, FTH1, FUBP1, FUBP3, FUCA1, FXR1, FZD7, G3BP1, G6PD, GAA, GABPA, GAK, GAL3ST2, GALE, GALK1, GALK2, GALNS, GALNT2, GALNT6, GALT, GAN, GANAB, GAPVD1, GARIN1B, GARS1, GAS6, GATAD2B, GATD3, GBA1, GBE1, GBF1, GC, GCAT, GCLC, GCN1, GDA, GDI1, GDI2, GDPD3, GEMIN5, GET3, GFM1, GFPT1, GFUS, GGACT, GGCX, GGH, GGT5, GGT6, GHITM, GIPC1, GIT1, GK, GLB1, GLB1L, GLG1, GLO1, GLRX3, GLUD1, GLUL, GMDS, GMFB, GMPPA, GMPPB, GMPS, GNA11, GNA13, GNAI2, GNAI3, GNAQ, GNAS, GNB1, GNE, GNG12, GNL1, GNS, GOLGA2, GOLGA3, GOLGA4, GOLGB1, GOLPH3L, GOLT1B, GON7, GORASP1, GORASP2, GOT1, GOT2, GPAA1, GPC6, GPD1L, GPD2, GPHN, GPI, GPLD1, GPNMB, GPRC5C, GPRC5D, GPS1, GPX1, GPX2, GRB2, GRB7, GRHPR, GRIPAP1, GRN, GRWD1, GSDMA, GSDME, GSK3A, GSK3B, GSN, GSPT1, GSR, GSS, GSTK1, GSTO1, GSTP1, GTF2I, GTPBP4, GUK1, GUSB, GYS1, H2AC18, H6PD, HACD3, HACE1, HACL2, HADH, HADHA, HADHB, HAPLN1, HAPLN3, HARS1, HAT1, HDAC6, HDDC3, HDGF, HDHD3, HDLBP, HEBP2, HECTD3, HELZ2, HEXA, HEXB, HGS, HGSNAT, HIBCH, HID1, HIP1, HIP1R, HK1, HK2, HLA-DQB2, HM13, HMCN1, HMGB1, HMGCL, HMGCS1, HMOX1, HMOX2, HNRNPA2B1, HNRNPA3, HNRNPAB, HNRNPC, HNRNPD, HNRNPDL, HNRNPF, HNRNPH1, HNRNPH2, HNRNPH3, HNRNPK, HNRNPL, HNRNPM, HNRNPR, HNRNPU, HNRNPUL1, HNRNPUL2, HOOK3, HP1BP3, HPCAL1, HPRT1, HS1BP3, HSD11B1, HSD17B10, HSD17B12, HSD17B4, HSDL1, HSDL2, HSP90AA1, HSP90AB1, HSP90B1, HSPA1L, HSPA4, HSPA4L, HSPA5, HSPA8, HSPA9, HSPB1, HSPB6, HSPBP1, HSPD1, HSPE1, HSPG2, HSPH1, HTATIP2, HTRA1, HUWE1, HYI, HYOU1, IARS1, IARS2, ICAM1, IDE, IDH1, IDH2, IDH3A, IDH3B, IDH3G, IFI44L, IGBP1, IGF2R, IGFBP2, IGFBP4, IGFBP5, IGFBP7, IGSF3, IGSF8, ILF2, ILF3, ILK, ILKAP, IMMT, IMPA1, IMPDH2, INPP4A, INPP5K, INTS10, INTS2, IPO4, IPO5, IPO7, IQGAP1, IQGAP2, IRAK4, IREB2, IRF3, ISG15, ITGA1, ITGA2, ITGA3, ITGA5, ITGA6, ITGAM, ITGAV, ITGB1, ITGB4, ITIH1, ITM2B, ITPR1, ITPR3, IVD, IVL, IVNS1ABP, JAK2, JMJD7, JUP, KARS1, KCNAB2, KCTD12, KDM1A, KDSR, KHDRBS1, KHSRP, KIAA1217, KIAA2013, KIF13B, KIF5B, KIFC1, KLK10, KLK5, KLK9, KNG1, KPNA3, KPNA4, KPNB1, KRAS, KRT1, KRT10, KRT14, KRT18, KRT75, KRT80, KRT86, KTN1, L2HGDH, LACTB2, LAD1, LAMA1, LAMA3, LAMA4, LAMB1, LAMB2, LAMB3, LAMC1, LAMC2, LAMP1, LAMP2, LANCL1, LAP3, LARP1, LARS1, LAS1L, LASP1, LBP, LCP1, LDAH, LDHA, LDHB, LDHD, LDLR, LEMD2, LETM1, LGALS1, LGALS3, LGALS8, LGALS9, LGALSL, LGMN, LHPP, LIG3, LIMA1, LIMD1, LIN7C, LIPA, LIPG, LLGL1, LLGL2, LMAN1, LMAN2, LMNA, LMNB1, LMNB2, LMO7, LNPEP, LONP1, LONP2, LOXL2, LOXL3, LPCAT2, LPL, LPP, LRBA, LRG1, LRP1, LRP2, LRPAP1, LRPPRC, LRRC40, LRRC47, LRRC59, LRRC8A, LRRFIP1, LSG1, LSM1, LSM3, LSM8, LSR, LSS, LTA4H, LTBP2, LTF, LUC7L3, LYPD3, M6PR, MACF1, MACROD1, MACROH2A1, MAGT1, MAMDC2, MAN2A1, MAN2B1, MAN2C1, MANBA, MAOA, MAOB, MAP1B, MAP1S, MAP2K3, MAP3K20, MAP4, MAP4K4, MAPK1, MAPK14, MAPKAPK3, MAPKAPK5, MARCKS, MAT2A, MAT2B, MATN4, MATR3, MAVS, MBLAC2, MBOAT7, MCAT, MCCC1, MCCC2, MCM2, MCM3, MCM4, MCM6, MCM7, MCU, MDH1, MDH2, ME1, ME2, MECR, MELTF, MEMO1, MET, METAP2, METTL26, MFGE8, MFN2, MFSD6, MGAM2, MGAT1, MGP, MGST1, MGST3, MIA2, MICAL1, MIEN1, MLEC, MLST8, MME, MMP2, MMP8, MMP9, MMRN2, MMS19, MNDA, MOGS, MON2, MOV10, MPI, MPO, MPRIP, MPST, MRC2, MRI1, MROH1, MRPL23, MRPL39, MRPL4, MRPL53, MRPS26, MRPS27, MRPS34, MRPS9, MSH2, MSMO1, MSN, MSRA, MT-CO2, MTA2, MTAP, MTARC2, MTCH1, MTCH2, MTDH, MTHFD1, MTHFD1L, MTMR6, MTMR9, MTOR, MTX1, MUC5B, MVD, MVP, MYBBP1A, MYEF2, MYG1, MYH10, MYH11, MYH14, MYH7, MYH9, MYL6, MYL9, MYLK, MYO18A, MYO19, MYO1B, MYO1C, MYO1D, MYO5A, MYO5B, MYO6, MYOF, NAA10, NAA15, NAA25, NAE1, NAGA, NAGK, NAGLU, NAGPA, NAMPT, NANS, NAP1L1, NAP1L4, NAPA, NAPRT, NARS1, NASP, NAT10, NBAS, NBEAL2, NCAPD2, NCAPG, NCAPH, NCBP1, NCCRP1, NCK1, NCKAP1, NCKIPSD, NCLN, NCOA5, NCSTN, NDOR1, NDRG1, NDRG2, NDUFA10, NDUFA12, NDUFA13, NDUFA2, NDUFA9, NDUFB10, NDUFB4, NDUFB7, NDUFB8, NDUFC2, NDUFS1, NDUFS2, NDUFS3, NDUFS8, NDUFV1, NDUFV2, NECTIN1, NECTIN2, NECTIN4, NEDD4, NEK9, NELFB, NES, NFIB, NFKB1, NFKB2, NFS1, NHERF1, NHERF2, NIBAN1, NIBAN2, NID1, NID2, NIPSNAP1, NIPSNAP2, NIT1, NIT2, NLRX1, NMD3, NME1, NME2, NMRAL1, NMT1, NNT, NOB1, NOL6, NONO, NOP2, NOP56, NOP58, NPC1, NPC2, NPEPL1, NPEPPS, NPM1, NPNT, NQO1, NRDC, NRM, NRP1, NRP2, NSDHL, NSF, NSFL1C, NSUN2, NT5C2, NT5DC2, NUB1, NUCB1, NUCB2, NUCLEOLIN, NUDC, NUDCD1, NUDT21, NUDT3, NUMA1, NUP107, NUP155, NUP160, NUP188, NUP205, NUP43, NUP54, NUP93, NUP98, NXN, OAS1, OAS2, OAS3, OAT, OCIAD1, OGA, OGDH, OGFR, OGT, OPA1, OPTN, OS9, OSBPL3, OSBPL5, OSBPL8, OSGEP, OSTF1, OSTM1, OTUB1, OVCA2, OXCT1, OXSR1, P2RX7, P3H1, P3H3, P4HA1, P4HA2, P4HB, PA2G4, PAAF1, PABPC1, PABPN1, PACSIN2, PACSIN3, PADI1, PADI2, PAFAH1B1, PAFAH1B2, PAFAH1B3, PAICS, PAK2, PAK4, PALLD, PALM2AKAP2, PALS2, PAPSS1, PARK7, PARP1, PARP12, PARP14, PARP3, PARP6, PARVA, PBDC1, PBXIP1, PC, PCBD1, PCCA, PCCB, PCDH12, PCK2, PCMT1, PCNA, PCYOX1, PCYOX1L, PCYT1A, PDCD10, PDCD4, PDCD6, PDCD6IP, PDF, PDGFRB, PDHA1, PDHB, PDIA3, PDIA4, PDIA5, PDIA6, PDK3, PDLIM1, PDLIM4, PDLIM5, PDP1, PDS5A, PDXDC1, PDXK, PEA15, PEBP1, PECAM1, PELP1, PEPD, PERP, PES1, PEX11B, PEX5, PFAS, PFKL, PFKM, PFKP, PGAM5, PGD, PGGHG, PGK1, PGLS, PGM1, PGM2, PGM3, PGRMC1, PGRMC2, PHB1, PHB2, PHF5A, PHLPP2, PHPT1, PI4K2A, PI4KA, PIGK, PIGR, PIGS, PIN1, PIP, PIP4K2C, PIR, PITHD1, PITPNA, PITRM1, PKN1, PKP2, PKP3, PLA2G3, PLA2G4A, PLA2G4E, PLAA, PLAT, PLBD2, PLCB3, PLCD1, PLD2, PLD3, PLEC, PLEKHA6, PLIN2, PLIN3, PLIN4, PLOD1, PLOD2, PLOD3, PLRG1, PLS3, PLSCR1, PLSCR3, PLXNB2, PM20D1, PML, PMM2, PMPCA, PMPCB, PMVK, PNKP, PNMT, PNN, PNP, PNPO, PODN, POFUT2, POGLUT1, POGLUT3, POLDIP2, POLDIP3, POLR1B, POLR2A, POLR2B, POLR2H, POR, PORCN, POSTN, PPA1, PPAT, PPFIA1, PPFIBP1, PPFIBP2, PPIA, PPL, PPM1A, PPM1F, PPOX, PPP1CB, PPP1CC, PPP1R12A, PPP1R13L, PPP1R1B, PPP2R1A, PPP2R2A, PPP2R5D, PPP2R5E, PPP3CB, PPP4R1, PPP5C, PPP6R3, PPT1, PRCP, PRDX1, PRDX2, PRDX3, PRDX4, PRDX5, PRDX6, PREB, PREP, PRICKLE2, PRKAA1, PRKAR1A, PRKAR2A, PRKCD, PRKCI, PRKCSH, PRMT1, PRMT5, PRMT7, PRNP, PROCR, PROM2, PROS1, PRPF19, PRPF31, PRPF6, PRPF8, PRPS1, PRPSAP1, PRRC1, PRSS22, PRXL2A, PSAP, PSAT1, PSMA1, PSMA2, PSMA3, PSMA5, PSMA6, PSMA7, PSMB1, PSMB10, PSMB2, PSMB3, PSMB4, PSMB5, PSMB6, PSMB9, PSMC1, PSMC2, PSMC3, PSMC4, PSMC5, PSMD1, PSMD11, PSMD12, PSMD13, PSMD14, PSMD2, PSMD3, PSMD4, PSMD5, PSMD7, PSMD8, PSMD9, PSME1, PSME2, PSME3, PSME4, PSMG1, PSPC1, PSPH, PTBP1, PTGES2, PTGFRN, PTGIS, PTGR1, PTGR3, PTK7, PTMA, PTPA, PTPN1, PTPN11, PTPN12, PTPN23, PTPRF, PTPRK, PTPRZ1, PUF60, PUM3, PVR, PXDN, PYCR1, PYCR3, PYGB, PYGL, PYROXD2, QARS1, QKI, QSOX1, QSOX2, RAB10, RAB11FIP1, RAB14, RAB18, RAB21, RAB27A, RAB2A, RAB34, RAB35, RAB3GAP1, RAB3GAP2, RAB3IL1, RAB43, RAB4A, RAB4B, RAB5A, RAB5B, RAB5C, RAB6A, RAB7A, RAB8A, RAB8B, RABAC1, RABEPK, RABGGTA, RABIF, RABL6, RAC1, RACK1, RAD21, RAD23A, RAD23B, RAD50, RALB, RALY, RAN, RANBP1, RANBP2, RAP1B, RAP1GDS1, RARS1, RASA1, RAVER1, RBBP4, RBM10, RBM12, RBM14, RBM15, RBM25, RBM3, RBM39, RBM47, RBM8A, RBMX, RBP4, RCC1, RCC2, RCN1, RCN3, RDH12, REL, RELA, RELCH, RELL1, RETSAT, RFTN1, RHOA, RHPN2, RIDA, RIGI, RILPL1, RING1, RIOX1, RIOX2, RIPK3, RNASE4, RNASEL, RNF170, RNF213, RNH1, RNPEP, RO60, ROCK2, RPAP1, RPE, RPL10A, RPL12, RPL13, RPL13A, RPL14, RPL15, RPL18, RPL18A, RPL19, RPL21, RPL22, RPL23, RPL24, RPL27, RPL27A, RPL3, RPL30, RPL35, RPL5, RPL6, RPL7, RPL7A, RPL8, RPL9, RPLP0, RPLP2, RPN1, RPN2, RPRD1B, RPS10, RPS11, RPS12, RPS13, RPS14, RPS15A, RPS18, RPS2, RPS20, RPS21, RPS24, RPS26, RPS28, RPS3, RPS3A, RPS4X, RPS5, RPS6, RPS7, RPS8, RPSA, RRAS, RRAS2, RRBP1, RRM1, RRP12, RRP9, RRS1, RTCA, RTCB, RTKN, RTN4, RTRAF, RUFY1, RUSF1, RUVBL1, RUVBL2, RWDD4, S100A11, S100A12, S100A14, S100A16, S100A2, S100A8, S100A9, SACK1H, SACM1L, SAFB2, SAMD9L, SAMHD1, SAMM50, SARDH, SARS1, SART3, SBF1, SBNO2, SCAMP2, SCAMP3, SCARB2, SCCPDH, SCEL, SCLY, SCPEP1, SCRIB, SCRN2, SDHA, SDHB, SDR9C7, SEC11A, SEC11C, SEC13, SEC14L4, SEC22B, SEC23A, SEC23B, SEC23IP, SEC24A, SEC24B, SEC24C, SEC24D, SEC31A, SEC61A1, SEC61B, SEC62, SEL1L, SELENBP1, SELENOT, SEMA3C, SEPHS1, SEPTIN10, SEPTIN11, SEPTIN2, SEPTIN7, SEPTIN8, SEPTIN9, SERBP1, SERPINB1, SERPINB10, SERPINB5, SERPINB8, SERPINB9, SERPINC1, SERPINE2, SERPING1, SERPINH1, SET, SETD3, SF1, SF3A1, SF3A3, SF3B1, SF3B2, SF3B3, SFN, SFPQ, SFXN1, SFXN3, SGSH, SGTA, SH3BGRL3, SH3BP1, SH3GLB1, SH3GLB2, SHMT1, SHMT2, SHTN1, SIGMAR1, SIL1, SIRT5, SKIC2, SKP1, SLC12A2, SLC12A9, SLC1A5, SLC25A1, SLC25A10, SLC25A11, SLC25A12, SLC25A13, SLC25A20, SLC25A24, SLC25A3, SLC25A4, SLC25A5, SLC27A3, SLC27A4, SLC29A1, SLC2A1, SLC2A4, SLC30A7, SLC3A2, SLC44A1, SLC45A2, SLC4A1, SLC4A1AP, SLC5A6, SLC75A1, SLK, SLPI, SLTM, SMARCA2, SMARCA4, SMARCA5, SMARCC2, SMARCD2, SMARCE1, SMC1A, SMC2, SMC3, SMPD1, SMPD2, SMPDL3A, SMTN, SMU1, SMUG1, SNAP23, SNAPIN, SND1, SNRNP200, SNRNP40, SNRNP70, SNRPA1, SNRPD1, SNRPD2, SNRPD3, SNRPG, SNTB1, SNTB2, SNU13, SNX1, SNX18, SNX2, SNX27, SNX3, SNX4, SNX6, SOAT1, SOD1, SOD2, SOD3, SORBS1, SORBS2, SORBS3, SORT1, SPAG9, SPARC, SPCS2, SPINK5, SPINT1, SPNS1, SPON1, SPR, SPTAN1, SPTB, SPTBN1, SPTBN2, SPTLC1, SPTLC2, SQOR, SQSTM1, SRBD1, SRC, SREK1, SRI, SRP68, SRPRA, SRPRB, SRPX, SRRM2, SRRT, SRSF1, SRSF10, SRSF2, SRSF3, SRSF7, SRSF9, SSB, SSH3, SSR4, SSRP1, SSU72, ST13, ST14, ST3GAL1, ST6GAL1, STAG1, STARD10, STAT1, STAT2, STAT3, STAT5A, STAT6, STAU1, STC1, STEAP2, STIM1, STIP1, STOM, STOML2, STRAP, STRN, STRN3, STT3A, STT3B, STUB1, STX10, STX16, STX7, STXBP2, STXBP3, SUB1, SUCLA2, SUCLG2, SUGT1, SULT1A1, SULT2B1, SUMO1, SUN1, SUN2, SUOX, SUPT16H, SUPT5H, SURF4, SUSD2, SWAP70, SYNCRIP, SYNE2, SYNJ2BP, SYNM, SYNPO, SYNPO2, SYTL1, SYVN1, TAB1, TAGLN, TAGLN2, TAP1, TAPBP, TARDBP, TARS1, TARS2, TAX1BP3, TBC1D4, TBC1D5, TBC1D9B, TBCA, TBCD, TBCE, TBL2, TBX19, TCAF2, TCEA1, TCERG1, TCF25, TCIRG1, TCP1, TECR, TEP1, TEX10, TF, TFCP2, TFPI2, TFPT, TFRC, TGFB1I1, TGFBI, TGFBR3, TGM2, THADA, THBS1, THOC6, THOP1, THRAP3, THUMPD1, THY1, TICRR, TIMM10B, TIMM44, TIMM8A, TIMM8B, TIMMDC1, TIMP1, TIMP3, TINAGL1, TJP1, TJP2, TJP3, TKFC, TKT, TLN1, TLN2, TM9SF2, TM9SF3, TM9SF4, TMED2, TMED4, TMED5, TMED7, TMED9, TMEM106B, TMEM132B, TMEM160, TMEM256, TMEM33, TMEM43, TMEM87A, TMEM91, TMLHE, TMOD2, TMPO, TMPRSS11E, TMT1A, TMX1, TNC, TNFAIP2, TNPO1, TNPO3, TNRC6B, TNS1, TNXB, TOM1, TOMM22, TOMM70, TOP1, TOP2B, TOR1AIP1, TPBG, TPD52L2, TPI1, TPM1, TPM3, TPM4, TPMT, TPP1, TPP2, TPR, TPT1, TRA2A, TRA2B, TRADD, TRAP1, TRAPPC11, TRAPPC3, TRAPPC4, TREX2, TRIM29, TRIOBP, TRIP10, TRIP12, TRRAP, TSLIG3B, TST, TSTD1, TTC38, TTLL12, TUBA4A, TUBB, TUBB4A, TUBB4B, TUBB6, TUBGCP3, TUFM, TWF1, TWF2, TXNDC5, TXNL1, TXNRD1, TYMS, U2AF1, U2AF2, U2SURP, UBA1, UBA2, UBA3, UBA6, UBA7, UBE2K, UBE2L6, UBE2M, UBE2O, UBE2S, UBE2V1, UBE2Z, UBE3C, UBE4A, UBE4B, UBL4A, UBQLN1, UBR4, UBR5, UBXN1, UBXN4, UCHL3, UCHL5, UFD1, UFL1, UGDH, UGGT1, UGP2, UHRF1, UMPS, UNC119B, UNC45A, UPF1, UPF2, UPP1, UQCR10, UQCRB, UQCRC1, UQCRC2, UQCRFS1, UQCRH, UQCRQ, UROD, USO1, USP10, USP14, USP24, USP39, USP4, USP47, USP5, USP9X, UTRN, VAMP3, VAMP8, VARS1, VASN, VASP, VAT1, VCAN, VCL, VCP, VDAC1, VDAC2, VIL1, VIM, VPS11, VPS13C, VPS18, VPS26A, VPS26B, VPS26C, VPS28, VPS29, VPS33A, VPS35, VPS45, VPS4B, VPS51, VWA1, VWA2, VWA8, VWF, WARS1, WASF2, WASHC4, WASHC5, WASL, WDFY1, WDR1, WDR11, WDR18, WDR26, WDR43, WDR45, WDR6, WFS1, WLS, WNT5A, XAB2, XPNPEP1, XPO1, XPO4, XPO7, XRCC5, XRCC6, XRN2, YARS1, YARS2, YBX1, YBX3, YES1, YWHAB, YWHAE, YWHAG, YWHAH, YWHAQ, YWHAZ, ZC3HAV1, ZDHHC2, ZFPL1, ZNF185, ZNF326, ZNF428, ZPR1, ZW10, ZYX
